Gene lists read by software from the paper's tables and supplementary files (Rummagene). Names were converted to human gene symbols, whatever the organism studied; row order is not kept.

Genes (7): SAV1 WWTR1 STK3 MOB1A YAP1 LATS2 LATS1
Column: srep08556-s1.doc-0-Gene
Caption: Supplementary InformationSupplementary Table 1

Paper: PMC4338420
